Source: Rummagene, which extracts columns of genes from supplementary tables. Genes are given as human symbols even where the study used another organism, and not in the table's order.

Genes (19): CLTC, MYOF, IQGAP1, ACTN1, SPTAN1, SPTBN1, FLNC, FLNB, TUBB, TLN1, VIM, MYH9, PLEC, DYNC1H1, MVP, HSP90AB1, ACTA2, FLNA, HSP90B1
Column: 41598_2024_62745_MOESM3_ESM.docx-9-Intracellular_proteins

Genes (13): TXNL1, HSPB1, GPC3, HSPD1, LGALS3BP, TXNDC5, HMGB1, LMNA, ACTA2, LGALS1, HSPA8, LGALS3, ALDH1L2
Column: 41598_2024_62745_MOESM3_ESM.docx-9-Intracellular_DAMPs

Paper: PMC11133401
